Gene lists read by software from the paper's tables and supplementary files (Rummagene). Names were converted to human gene symbols, whatever the organism studied; row order is not kept.

Genes (332): MSR1 SNX15 NIN HS3ST2 SLC22A13 SMPDL3B CEP57L1 SOWAHC PKD1L2 TCHH NUF2 CACNA1I GLS2 SLC4A3 MCPH1 MYO5A NRXN3 PBX4 RASA1 RNF19A PHLDA1 ASPNAT CD9 ZDHHC21 THAP3 SHISA6 GK PLD6 GAB2 ERCC6L2 TCF23 COL3A1 ASPHD1 VRK3 SPNS3 FGD6 PRRG1 UBE2QL1 CCL3L1 BCAT1 OR10D3 COL26A1 PPFIBP2 PDE4DIP EPDR1 DLGAP2 EZH2 PHLDA2 PLEKHH2 GPC1 PHTF2 MSC CAPN3 NRG1 GJD3 RHOU RASA3 GRB14 PXMP2 SMTNL2 CHRNB4 PPP4R4 GCNT2 BMPER TWIST2 COL2A1 TRIM9 GJA4 TNS1 PATZ1 SHTN1 TEX26 FNDC4 COX4I2 PFKFB2 USHBP1 PTGER3 CRIP3 AOC2 GLYCTK PYGM IQGAP2 PPIP5K2 PUS1 EEA1 DGCR6 SLC22A15 DEPDC1B ADH4 MICALL2 CKB KYAT1 TMEM143 DHRS3 WNT10B CECR2 NELFA FAR2 EXTL3 TTC24 ACAA2 FUCA2 SLC35F1 P2RY11 HOXD3 TMCO6 COL4A3 MYH7B MINDY1 HIF1A DAPK3 MAB21L3 PRKACB MAPKAPK3 RASL10B MICOS10 C20orf144 TMEM108 RXRA GPR82 LAMP2 SPX AIP LY75 LCN10 SYT17 CUZD1 MOCS1 ZWILCH BCO1 ECSIT PDE1A CAV2 ITIH5 LIG4 CCNJ BRICD5 FGF1 C1RL CHDH CCM2L GPR26 TNFSF15 PALLD ROR1 CHML ATP8A2 MB21D2 SMAGP AMPD3 ATR SLC7A3 TBC1D32 SPAG4 DNAH17 NFE2L3 RGS1 MS4A14 COL16A1 CSNK2A2 KLRC1 UBE2G1 NCEH1 CATSPER3 ADAMTS5 FILIP1L DNAJB13 SYNC ZDHHC20 CPNE4 ALG6 GPR62 NAP1L2 ALDOC PTPRC CABP1 CCDC88A NCAPG FLG COG4 C11orf42 CD96 SGMS2 FASN CNIH3 DNAJA1 DEFB132 NEK6 MRGPRE TSSK6 PGM2L1 CBLN2 GNB4 TRIM37 CKAP2 CCPG1 TLE2 ZNF831 ACSS2 DMRT2 ALDH1L2 PSMD6 EVA1A TENM4 PENK ECT2 GNG7 OR5H6 NEURL1 FNDC9 ADGRG1 TM7SF2 TAOK3 OR2A14 GOLGA8A KIF11 MKNK2 TNMD LRBA DGKB RPLP2 CD1C MAMSTR ATRIP STX1B SSTR1 ORMDL3 FREY1 ADAM12 NUSAP1 ECI1 CENPE C1orf226 TMEM52 FAR1 AGFG1 RFTN1 SLC29A2 ALDH1L1 DCLK1 GLIS1 ULK4 GRIA3 ABCC3 MELTF LDHD A4GNT KIF14 KCNA1 NPL LIG3 SLITRK2 RRM2B SLC7A11 ARFGAP2 KNOP1 CHIA PCYT2 HS3ST3B1 FYB1 MAP4K5 KLK13 BPY2B FBXO22 ZGRF1 SLC35G1 TBC1D31 MEGF9 ALDH1A3 ITPRIPL1 CNGA2 CAMK2D KANK3 FAM167A RPS6KA3 DNAH1 IL27 SLC4A7 NUFIP1 PTPRT TLK1 ALDH6A1 COQ8A FGF16 CCDC142 TFCP2L1 COL4A4 TGM5 DPF2 HGF SLC26A3 SLC41A2 RXRG DSEL QKI KIF6 SLC18B1 CXADR ZSCAN29 RBBP9 KATNB1 PTPN3 KRTAP19-2 CPSF4 SLC11A2 LRFN5 TMEM88 EML6 MBD5 OR2T2 PTOV1 RARRES2 PCYT1B REEP2 ADAM29 KCNG1 H4C12 MAP1B ZNF428 SASS6 EIF4EBP2 CD28 PLA2G7 B9D1 DALRD3 SCLT1 MYEOV SLC27A2 SERPINF2 OOEP SLC38A2 TSHZ2
Column: supp_db12-0399_Suppl_Table_2_RYGB_GeneList2_Subcutaneous_546.xls-Subcutaneous_546-Gene_Symbol
Caption: Supplementary Data

Genes (716): DEGS1 BLTP2 C1orf162 GPBAR1 DAGLB NICN1 FGD3 RPS27 GDPD1 NCF2 FAM20A SLC24A3 SND1 HRH1 ABHD4 PALLD OTOA KIF21A NRROS SPTB SELPLG CD4 FTH1 P2RY6 ZNF219 PROK1 GPD1L MOB3C HOXC12 C11orf24 DUSP10 LOXL2 MICB STK32C PLA2G15 NECAP2 PITPNA GBA1 TTYH3 BCL2L1 WDFY4 VIL1 CHI3L1 SLC8B1 ADHFE1 C19orf38 CA3 SAMHD1 JDP2 IPPK LGALS9C BNC2 BASP1 LCP1 TNFRSF10D BATF3 SYK FYN C1QA GSPT1 DGCR6 MOGAT1 SIGLEC7 TMEM131L PPP1R18 CORO7 SRXN1 ACOT7 EPDR1 NUP188 MELK PSAP ACVR1C CCDC22 NLRC4 ELMO2 SPX ABCC3 SLC43A2 RNASET2 DLGAP4 MAN2B1 RAB2A DMTN ACP2 FAT3 PARVG PDIA4 LEP IL12RB2 ZNRF2 CBLN2 E2F2 TRAF3IP3 IKBKE SLC25A19 E2F3 CERCAM CARD6 RAB42 OR10S1 TOR2A COLGALT1 SRPX2 CR1L VSIG4 FEZ1 TMEM127 PHETA1 PVR RYR1 C1QTNF1 C1QB RHBDF2 ZBED1 CD163 WFS1 CLIP2 HS1BP3 CMYA5 CRYAB SPRED1 CFL1 PNMA8B XYLT1 WDR27 MS4A4A ITGAM LIN9 SDSL PEA15 ACSBG1 YKT6 BLNK ARHGAP45 GAS2L1 CTSC AP2M1 SLC38A11 PLBD1 PAIP2B CDC14B REPS2 ADM INHBB HPS1 SLC7A7 ANXA3 RAB7B TFCP2L1 ANKRD33 FMNL1 LILRA2 TMEM54 GOLGA6L9 MCOLN1 CYB561 MYD88 WASHC1 TSPOAP1 HAVCR2 SPIN1 ZNF541 C1QC GPR132 ZNF552 GBF1 CD248 SERPINI1 SURF4 FASN MAPK1 SLC2A9 HBB ARHGAP30 ATP6AP1 RHOBTB1 SLC7A1 KLHL4 RNFT2 ZCCHC24 RBM47 ENO3 SH3BP1 AIP SLC9A9 WDR91 TM6SF1 OPN1SW C2CD2L SLC30A1 GPR137B KLC2 ST6GALNAC4 TUBB2A AZGP1 GALNT6 SLCO3A1 AUH PRTG KCTD10 FUT4 LILRB3 FLVCR2 CDYL2 SLC15A3 TIMP2 SNX30 CMTM3 RNF175 MS4A6A CYBC1 PLBD2 TBC1D2 NALF1 MYO1F OTULINL C12orf42 STOML1 POR NOL6 MGAT1 CCL3L1 MAPRE3 RIN3 LILRB4 ALDH3A1 JPH2 SNPH ISLR SLCO2B1 XPC CSTA ALDH4A1 FAM171A1 TGOLN2 ANGPTL2 TOR1B PDE4DIP UNC93B1 BATF CCL14 SPAG16 DUSP3 CNDP2 MSR1 PRSS50 RGS22 BRSK1 ITGB5 HK3 RASSF2 ZCCHC2 PLPP4 AP1B1 POLR1A CCL22 CALCRL HMOX1 SUSD1 A4GNT ARRB2 MYCBPAP DLX4 ADCY7 ADAMTSL4 SLC26A5 DCUN1D3 GLDC CCND2 DNAH7 SLC25A21 SLC38A12 C10orf90 LRRN4CL AKR1B1 MPP1 RGS19 LYL1 NCAM2 SLC46A2 NRIP1 CCDC181 SH3BGRL3 SPACA7 CLCN7 SIDT1 GMFG AGFG1 CR1 EXTL3 F7 RYR2 CALU ADAM21 LGALS9 SLC11A2 PEDS1 AEN ASCC2 RGS10 GLIS1 TPP1 PSTPIP1 CD99 PTPRZ1 SQSTM1 PTPN3 MYL9 H2BC5 FUCA1 CDKL2 FGD2 ZGLP1 RASEF KRTAP19-2 CHI3L2 CCND1 ECHDC2 KIZ SLC33A2 EHD4 FRMD4B EN1 MSI2 STK17B PTPN6 SLC35G1 CCL13 AOC2 XRCC3 CTSD ADA MTSS1 ZNF746 CDK2AP2 KREMEN2 CRISPLD1 ITGB2 SLC16A7 DPH2 CMKLR1 TMEM86A CD44 PLEK CLU CD53 FBXL22 CDC25A DPP3 PLEKHO2 SCAND3 NFE2L1 PYGM POU2F2 EVI2A ECI1 HCK ACSS1 RPN2 CREB3L2 CAP1 COL16A1 MFSD12 CORO1C SPTBN4 CALHM2 WIPI1 GSDMB GDF15 BBS2 FNDC4 SNX29 PREX1 ITIH5 LFNG CD33 PIK3CG SMAP2 GRB2 NINJ1 SPTLC3 FXYD2 ANKRD1 ARSB COMT C3AR1 ZNF655 LHFPL2 TSPAN33 S100A11 CCR1 PXDC1 FARP1 TPGS2 BAG3 DYNC2H1 MSL3 LILRB2 PARP15 LHCGR HTRA1 LETM2 FKBP15 ANXA5 CADM1 PCP4 UQCRC2 RASSF4 SLC46A1 TRIM41 THNSL1 ANOS1 URAD GNB1 PIK3AP1 PGP STK10 SNN TF ST14 GRWD1 GM2A FCGR2B ETNK1 ALAS2 SLC22A13 PLXND1 AP2S1 BIN2 ELP2 F13A1 APEX2 RENBP LGI2 DNASE1 EXOSC8 FAM161A CHPF2 VNN1 TYROBP GPSM3 CFDP1 TAX1BP3 ABCC1 PCOLCE2 FAM78A AKAP19 MAPKAPK3 NEURL1 IL27 GPHN SH2B3 SOX30 FADS1 AP2A2 CLN8 CSNK1E KLF16 TRIM14 IFNA1 PILRA STAB1 ANXA11 ZC3H12D FOLR2 KCNMB2 ARMC7 SCN1B SFRP4 SIX2 PAQR4 SHC4 TMEM106A ITGA5 SIRPA TGFBI ADAP2 ZFHX4 CCDC122 CSF1R PIK3R6 GLB1 AMHR2 NEK6 RPS6KL1 ENTPD6 RUBCNL TNFSF12 SEMA6D DOCK2 RFFL CD74 MAF TNFRSF1B ZDHHC1 GNA15 KHDRBS3 PXMP2 PTPN18 ZNF300 MKX P2RX4 SLC31A1 USP51 CTSB AMPD3 PAM CD86 CMTM1 LOXL4 ESRP1 MVB12B CSNK1D PLPP1 LIMK1 CHST2 AMTN STX4 MYO7A NCKAP1L LRP8 THEMIS2 LPCAT1 CD300A OR2T2 ZSCAN31 AIF1 SLC5A8 CD28 AGBL2 NOD2 SLC35C1 ARHGAP4 NPL LONRF3 RBM38 CLEC10A FCGR2A SH3TC1 LILRB5 PEPD GRK3 ALOX5 CYTH1 TM4SF19 TOMM40L CLEC4A TRPV4 USP13 LAIR1 MAFB MXRA7 PCDHA9 SAMD4A HBD ATRIP MFAP4 ARPC2 SLC27A2 GLS2 MYEOV ZNF630 RNASE1 EVPL GPR107 PPP2R5B FCGRT KITLG TBXAS1 CD14 PLA2G7 EVA1B C20orf144 B3GALT4 MPPED2 GLIPR2 SCAMP2 RTL8C GPC1 CDH23 TSPAN17 ERBB4 SYT17 IRAK1 FERMT3 SNX6 CST4 TRIM32 SAP30L VOPP1 GGT5 NCF4 ECM1 NUDT4 UAP1L1 WAS TPM3 APH1B BPI ALDH6A1 ADSS1 SLC38A7 SH3RF3 SOWAHA AKAP13 TRIM50 SMYD2 DOK2 INPP5D TRPV2 ZDHHC3 STAC SLC22A12 SESN2 TUBB2B NRP1 SIL1 THAP8 SLC37A2 APBB1IP L2HGDH HES6 CYB5R3 GXYLT2 RIMBP2 PSMB7 DAAM2 LCP2 TNMD DOK3 CSF2RA NPSR1 CLCN5 EVA1A CCRL2 RAB20 RXRG SIRAL1 TANGO2 SLC28A2 BAK1 SCT DCDC1 PLEKHO1 CSK SHH RPP25 MAP3K9 KPNA2 CHMP4C RORB PKD1L2 GRB14 MEFV SLC12A9 IL17D LAPTM5 DEFB132 PANX1 TGFA RHOXF1 DCAF12 MS4A6E COTL1 FCER1G NMT2 IFNL1 ADAMTSL1 CORO2A GMIP TENM4 KCNJ5 IL10 CFP C5AR1 REEP4 CYTH4 EFHD2 NLRP3 UBR7 SPNS3 CD300C DPEP2 SLC6A4 SYNC PTAFR RAB8B PEG10 COL6A6 SGO2 KCTD4 BEST1 ACACA TPD52L2 SLC39A11 TDRD9 NRP2 SLC52A2 SERINC2 ARSL MKNK1 KIAA0930 VAV1 PRR13 MAMDC2 DRD5 BMAL2 CD163L1 DUSP4 MSC IL10RA PLTP ABL2 KCNQ1 FOXD4L3
Column: supp_db12-0399_Suppl_Table_1_RYGB_GeneList1_Omental_968.xls-Omeantal_968-Gene_Symbol
Caption: Supplementary Data

Paper: PMC3581230
